Paper: PMC3676977
Source: Rummagene, which extracts columns of genes from supplementary tables. Genes are given as human symbols even where the study used another organism, and not in the table's order.

Column: PD2013-403680.nxml--Controls
Caption: As it can be seen in **Table 2**  Total and mean scores from self-assessmentsC1C2C3C4C5C6C7C8C9C10
Genes (8): C12orf57 C2 C3 C4A C5 C6 C7 C9
